Paper: PMC12009253
Gene lists read by software from the paper's tables and supplementary files (Rummagene). Names were converted to human gene symbols, whatever the organism studied; row order is not kept.

Column: 262_2025_4037_MOESM1_ESM.pdf-1-Unnamed_5
Genes (24): ACTA2, CCR7, CD14, CD68, CD8A, COL1A1, CTLA4, CXCR2, FASLG, GZMB, GZMK, IL17A, IL2RA, ITGAX, KLRD1, LEF1, MKI67, NKG7, S100A8, TCF7, TGFB1, TNF, TPSB2, VWF

Column: 262_2025_4037_MOESM4_ESM.xlsx-Table_S2-Unnamed_1
Genes (9): CD74, CIITA, HLA-DPA1, HLA-DPB1, HLA-DQB1, HLA-DQB2, HLA-DRA, HLA-DRB1, HLA-DRB5

Column: 262_2025_4037_MOESM4_ESM.xlsx-Table_S2-Unnamed_2
Genes (7): BAD, BAK1, BAX, BCL2L1, BID, BIK, HRK

Column: 262_2025_4037_MOESM4_ESM.xlsx-Table_S2-Unnamed_3
Genes (7): BCL2, BCL2A1, BCL2L1, BCL2L2, BIRC3, MCL1, XIAP
